Source: Rummagene, which extracts columns of genes from supplementary tables. Genes are given as human symbols even where the study used another organism, and not in the table's order.

Genes (9): CPT1A, PPARA, GAPDH, APOA1, APOC3, VLDLR, HMGCS1, FASN, LPL
Column: WJG-24-323.nxml--Gene
Caption: polymerase chain reaction (PCR) was performed, with primers specific to cDNA of circRNA_0046366 (Table **1**)  Primers for real-time PCRhsa_circ_000366APOA1APOC3CPT1AFASNHMGCSLPLPPARαSLC27AVLDLRU6GAPDH

Paper: PMC5776394
